Paper: PMC5133487
Source: Rummagene, which extracts columns of genes from supplementary tables. Genes are given as human symbols even where the study used another organism, and not in the table's order.

Column: 12859_2016_1290_MOESM2_ESM.xlsx-Table_AD_4_patterns_74_g-ENSG_ID; 12859_2016_1290_MOESM2_ESM.xlsx-Table_AD_4_patterns_74_g-gene_symbol
Genes (68): MRPS22 CDK5R1 VAT1L SLC17A7 LRRC71 GLS WWOX HS6ST2 CRIPT ENO2 CLIP1 RAP1GDS1 APLP2 RUNDC3A AHNAK PTPN13 UBE2M DYRK2 THY1 HINT1 YWHAB SLC22A17 KIF1B EFCAB7 LDHA TNS1 RBL2 ABCG8 TRIM37 ARL6IP1 DLAT TCEAL2 ARID5B ECSCR SNX27 COXFA4 OCIAD1 AMPH ATP6V1E1 UBE3A INPP5F HTR2C ARL8B GDPD2 DEFB125 PRKCB RUFY2 GRIA3 NCAM1 SCAF11 RABGGTB IGFALS HNRNPDL TRIM38 RGS4 CERS6 TMX3 GLT1D1 ELP5 BUB3 LIN7A RORA RAB4B SYNGR1 ARHGAP20 KALRN PDCL EXOC1

Column: 12859_2016_1290_MOESM3_ESM.xlsx-Table_CRC_4_patterns_243_g-ENSG_ID
Genes (211): GNG2 MYCN SSTR2 SQLE CTTNBP2NL TNFRSF10C FBXO45 TFRC AHCYL1 ATP2B3 ATP6V0A1 MAP1B ZNF777 SCAF4 TRIB3 RHEB HAUS5 CACTIN ATP1B4 GABRD NDUFC1 TIMM10B PMP2 NLGN4X SFXN3 GP2 FBXO44 ZNF507 SNRK MASP1 PVR MTUS1 SLC19A2 NUP188 GABARAPL1 LDB3 ERICH1 TBC1D4 VWA5A MLLT1 ACSM1 FHIP2B TCF3 BLK EPHB1 PGAP1 POU2F2 LPAR1 TWIST2 RPS7 PI16 PAPOLB LRRC14 GALNT9 SCARF2 FAF2 TRPC4 MIOS GLOD5 ASAH1 GTF2I CLTCL1 CNPY2 KLHL20 ESR1 CFAP97 GLI3 ARSD ORC6 OXCT2 SNCA SEPHS1 SIGLEC10 BZW2 RGS6 PARM1 SCARA3 MPZL1 PDE4D RFX3 EIF3B CAVIN2 SECISBP2L PTGER3 HNRNPA2B1 SMYD2 HM13 GGACT CLDN1 KIAA1549L CTNNA1 HCRTR1 VDAC2 ITGB3 PPP1R3C ZNF555 ANKRD35 NACC1 GRIN3A SCUBE1 PDE3B TMEM63A NMD3 ATG9B ARX SLC12A4 LPCAT2 DENND10 ADIPOQ ARHGAP30 SLIT3 MSRA SKIC8 NDUFS1 SLC2A5 TNFRSF1A MAPRE3 BMP1 PURG DIPK1B KDM2B INSM2 TDRKH TMEM68 MED20 DSG4 DMAC2L HMGB4 GRM7 OTUD7B MAST2 ZNF708 PYDC1 CITED2 ID3 WFDC2 TSR3 CBX3 KBTBD6 RASSF4 AMBP NPL ACP6 IFT80 PHF20L1 CDH22 JPT2 MYBL1 GPR101 PIGR SETD6 FAM161B MPL NPPA C1GALT1 FASN IL5RA WFDC5 CALHM6 ZHX1-C8orf76 SELENOH CLYBL HIPK1 LTBP3 H1-7 NHSL1 SPIRE2 QKI TMEM242 RALGAPA1 NUDT4 PSD3 ZNF26 MIER3 TTC5 CIMIP1 TEAD2 SLITRK4 MACC1 ANGEL2 BTBD9 IMPG2 PPP2R5A TPSAB1 KLK3 SEMA6D ZNF267 BCL2 SLC1A6 DCBLD2 TMEFF2 HSPB7 C11orf58 PHTF2 ABCA9 ZNF219 RLIM SPECC1 PPP1R12C ME2 GMPS EHD4 PPP1R16B EDDM3B DNHD1 ZNF429 TMEM37 NKX6-1 LRIG1 PROM2 TBC1D16

Column: 12859_2016_1290_MOESM3_ESM.xlsx-Table_CRC_4_patterns_243_g-gene_symbol
Genes (212): ZNF555 AMBP TTC5 TMEM68 GRM7 SLC1A6 TRIB3 SCUBE1 WFDC5 PVR ZNF708 GABARAPL1 KBTBD6 SLC2A5 EPHB1 OXCT2 ANGEL2 GALNT9 MIER3 QKI BTBD9 C11orf58 CITED2 CTTNBP2NL MAP1B KIAA1549L ANKRD35 LTBP3 RLIM GLI3 WFDC2 TBC1D4 RASSF4 ATP1B4 ZNF26 PIGR OTUD7B NUP188 ATG9B ATP6V0A1 TFRC FAF2 ZNF219 TPSAB1 NACC1 PSD3 CNPY2 GMPS NDUFC1 SEMA6D HCRTR1 CBX3 ZNF429 KLK3 LDB3 KLHL20 PHTF2 CLTCL1 EIF3B GGACT SPECC1 MLLT1 ZNF507 PDE4D GTF2I MAPRE3 NPBWR1 PAPOLB PMP2 SSTR2 PPP1R3C SNRK CLYBL SCARA3 VDAC2 C1GALT1 POU2F2 ACSM1 SPIRE2 PURG TBC1D16 ACP6 GP2 PPP1R16B BMP1 PARM1 HSPB7 TRPC4 TSR3 ARX HMGB4 RFX3 ESR1 TMEM63A TMEFF2 PTGER3 PDE3B TNFRSF10C BZW2 CAVIN2 HIPK1 NDUFS1 SEPHS1 MSRA SLIT3 PPP2R5A TMEM37 SLC12A4 BCL2 SECISBP2L SQLE MAST2 ARHGAP30 DSG4 MYBL1 ADIPOQ HAUS5 ZHX1-C8orf76 AHCYL1 FASN IFT80 FHIP2B DMAC2L LRIG1 CTNNA1 FAM161B SETD6 ORC6 TNFRSF1A PPP1R12C TIMM10B SPATS1 CLDN1 MYCN MASP1 TDRKH BLK SFXN3 DENND10 CALHM6 CACTIN SNCA EHD4 PYDC1 FBXO44 ITGB3 IL5RA MACC1 MPZL1 GABRD DIPK1B GRIN3A ZNF777 TWIST2 ARSD INSM2 NKX6-1 VWA5A ME2 GNG2 NHSL1 RALGAPA1 PGAP1 TEAD2 PI16 MIOS IMPG2 MPL SLC19A2 LPAR1 SLITRK4 DNHD1 GLOD5 SKIC8 ABCA9 ATP2B3 FBXO45 LRRC14 ZNF267 CIMIP1 RGS6 ASAH1 ID3 ERICH1 PROM2 GPR101 SELENOH RPS7 RHEB HNRNPA2B1 DCBLD2 H1-7 SCAF4 PHF20L1 SMYD2 NUDT4 EDDM3B TMEM242 CDH22 NLGN4X MED20 MTUS1 LPCAT2 TCF3 CFAP97 NMD3 HM13 SCARF2 NPL KDM2B NPPA SIGLEC10

Column: 12859_2016_1290_MOESM1_ESM.xlsx-Table_MDS_4_patterns_189_g-ENSG_ID
Genes (180): SYNE1 MMP27 ZBTB10 CA4 RPL22 GLT1D1 FBXW2 S100A9 PLBD1 RBMS2 ROGDI CLEC4E SVIL SIRPA CLEC4D PUF60 ARHGAP24 CDA TCN1 RPL12 BZW2 CEACAM6 CEACAM8 FPGS HOXA7 IPCEF1 PLXNC1 STOM SLC50A1 ADGRG5 ORM2 PADI2 ARG1 RPL3 CAMLG DDAH2 H3-3B EEF2 RAB31 UBE2E1 PEBP1 PRKAA1 LYSMD2 TOP1MT ATP5MC2 BMX POLR1F PTPRJ CAMP DHX30 PPFIBP1 RPS11 EGFL7 HSP90AB1 ORM1 ZDHHC3 F5 PEAK1 GNA15 E2F8 CHIT1 ADA RTCB LRRC4 DHPS GPX1 ATP2C2 GAMT IQSEC1 RPL13 BMP1 DDOST SLC25A5 NLRC4 CEACAM3 PFKFB2 DENND6B RAB11FIP4 KLRK1 CCNB1IP1 MANSC1 CRISP2 RAB37 TRPM6 NELL2 MYG1 AKTIP COL24A1 CHI3L1 CRISP3 RPL28 GLRX RPS6 SYNE2 TMTC4 IMPDH2 ANGPT1 RACK1 MRPS12 PPEF1 HOXB2 LETMD1 LDHB FGD4 ITGAM DNAH10 TOMM20 PMAIP1 RPL18 SLC25A21 FLT3 CSGALNACT1 USE1 HOXB3 LCN2 PGLYRP1 SFXN1 NOP53 NOA1 S100A11 CEMIP2 SIRPB1 WIPI1 ANXA3 FAM217B MSI2 RPL13A SLC16A14 TFPI NT5C CMTM3 MMP8 MMP9 DCTD NPM1 ISYNA1 TSC22D1 HOXA9 TWSG1 CLTCL1 SLC25A36 NUDT19 RASGRP1 TTC19 C12orf76 ATP1B1 PSMA1 H2BC5 CCNG1 ELOVL5 UFM1 CFD NFAM1 HINT1 CALCOCO2 CEACAM21 EIF3G MEIS1 HSPA1L HOXA3 TMEM154 RCC1 RPS5 ARSG CEP70 MMP25 PPTC7 TFAM HIRA RETN GTF2F1 TMEM147 CYSTM1 APRT S100A12 LDAF1 GCA CABLES2 RASSF1 DAPK2

Column: 12859_2016_1290_MOESM1_ESM.xlsx-Table_MDS_4_patterns_189_g-gene_symbol
Genes (181): MSI2 BMX SYNE2 HP PLXNC1 RBMS2 PADI2 ROGDI PRKAA1 PTPRJ CHI3L1 CALCOCO2 HINT1 F5 NT5C TFPI MRPS12 NFAM1 CEACAM3 CLTCL1 CAMP CRISP3 CLEC4E ATP1B1 SYNE1 UFM1 RETN CMTM3 GPX1 HIRA KLRK1 APRT ATP2C2 GLRX GCA HOXB3 ARG1 MMP25 PPTC7 NPM1 SIRPA TTC19 PFKFB2 TSC22D1 TOP1MT SLC16A14 HOXA3 ANXA3 SLC25A36 EEF2 SLC50A1 DDOST CHIT1 FBXW2 FGD4 TCN1 H2BC5 POLR1F LETMD1 CEP70 RPL28 LILRA3 CYSTM1 CDA CABLES2 CLEC4D CCNG1 TRPM6 DAPK2 GTF2F1 ANGPT1 MGAM TWSG1 RPS6 NELL2 BMP1 TMEM147 MEIS1 ATP5MC2 RPL12 TMTC4 PEBP1 EGFL7 HSPA1L CEACAM6 BZW2 ZBTB10 DNAH10 WIPI1 CAMLG FAM217B TOMM20 DDAH2 PPEF1 GLT1D1 HOXB2 PSMA1 RPL13 ELOVL5 RASSF1 RAB37 HOXA7 PPFIBP1 SLC25A5 NOA1 ADA AKTIP FPGS HOXA9 IPCEF1 PUF60 UBE2E1 CCNB1IP1 ISYNA1 COL24A1 RCC1 CEMIP2 ARSG SFXN1 NLRC4 MYG1 S100A11 RASGRP1 RPL13A CFD MMP27 GNA15 STOM CA4 ITGAM DHPS CRISP2 H3-3B CEACAM21 MMP9 PLBD1 MMP8 ZDHHC3 ORM1 RAB31 SVIL PMAIP1 LYSMD2 ARHGAP24 DHX30 CSGALNACT1 S100A9 IMPDH2 SIRPB1 PGLYRP1 LRRC4 C12orf76 NUDT19 RACK1 FLT3 NOP53 LDAF1 GAMT EIF3G ORM2 DCTD RAB11FIP4 MANSC1 RPL18 RPS5 TFAM DENND6B LCN2 IQSEC1 S100A12 SLC25A21 RPL3 ADGRG5 E2F8 LDHB CEACAM8 RPL22 HSP90AB1 USE1 RTCB TMEM154
